Paper: PMC10321275
Source: Rummagene, which extracts columns of genes from supplementary tables. Genes are given as human symbols even where the study used another organism, and not in the table's order.

Column: ijbsv19p2999s1.pdf-0-Gene_Name
Caption: Supplementary figures and tables  Click here for additional data file
Genes (8): BOLA2-SMG1P6, CEMIP, CAVIN2, ASMTL, TNFAIP6, IL33, IL24, CSF3

Column: ijbsv19p2999s1.pdf-2-PRG4
Caption: Supplementary figures and tables  Click here for additional data file
Genes (48): GJA1, BHMT, STC1, IGFN1, EGR1, SCG5, STAC2, SAMSN1, MSMB, CCL20, CYP21A2, IL11, RHCG, TMEM158, HSD11B1, ITGAX, SPINK13, SAMD15, C11orf96, CPEB1, MMP1, RGS17, COL17A1, CXCL1, SRRM3, TREM1, TIE1, BOP1, ANXA10, S100A9, RAC2, MYO15A, PKD1L2, SERPINA1, PTGS2, RASD1, INHBA, BNIPL, SLX1B, C4A, KRT5, IL13RA2, MYEOV, GTPBP6, OSCAR, CXCL8, NLRP6, THBD

Column: ijbsv19p2999s1.pdf-3-COL6A3
Caption: Supplementary figures and tables  Click here for additional data file
Genes (49): ATG9B, ACOX2, RPS17, ESRP2, CCR7, C2orf66, SMN1, CYTH4, CDHR3, NID1, C3AR1, CSF2, CORO2B, EIF3CL, TMEM132B, NOS3, ZNF497, PTPN22, CILP, S1PR1, DNAI1, SERF1A, APCDD1L, RBM20, SMIM24, GTF2IRD2B, ARHGEF35, HEPHL1, EIF3C, CHGB, FCGR3B, LGALS9C, NTN5, TCAP, MRO, EXOC3L1, RGPD6, RPE65, CDHR2, PHKG1, GIMAP2, VGF, ALPI, PCDHGA4, DNER, SPINK6, AZIN2, CCL3, VANGL2

Column: ijbsv19p2999s1.pdf-4-KLRG2
Caption: Supplementary figures and tables  Click here for additional data file
Genes (48): LRRC4B, PRRG2, CAGE1, SERPINB2, CRAT, SERPINC1, FAM186A, SLCO1B1, C20orf96, FOXD4, HSPA6, FITM1, ZFPM2, AASS, TMC4, SERF1B, HBE1, ECSCR, CFAP97D1, GARIN5A, NTSR1, ELOVL2, SLC17A7, NOVA2, TFF2, KLHL6, UBL4B, CLEC18B, MPIG6B, FAT2, LMOD1, KIR3DL3, LRRC15, AKR1B10, BIRC7, TRIM31, ACKR5, IL3RA, WNT2B, CCDC87, SCNN1G, CDH5, OVOL1, SLC25A6, GTF2IRD2, MYO18A, PTH1R, CALB2

Column: ijbsv19p2999s1.pdf-5-SHH
Caption: Supplementary figures and tables  Click here for additional data file
Genes (44): UBASH3A, ARPC4-TTLL3, CABYR, GOLGA6B, CCL3L1, PPARA, POU2AF2, VWA1, SMIM2, PRKCG, SPEF1, SLC5A9, GNGT1, GRIN3B, PI15, CKMT1A, LRRC34, ACOXL, KCNS2, KCNC1, CAMK2A, GPR35, H4C16, SHD, CRYGN, H3C13, WNT7A, ASGR2, SHANK1, CAMK1G, DNALI1, TCN2, CAMK2B, FLACC1, KLRC3, CELF3, PRLR, RP1, TMEM89, PIWIL2, CCDC85A, CACNA1B, DHH, XAF1

Column: ijbsv19p2999s1.pdf-6-SLC6A15
Caption: Supplementary figures and tables  Click here for additional data file
Genes (48): CRLF2, CIMAP1D, IFT74, NELL2, SMC1B, HMSD, RGN, NAALADL2, IL37, C1orf210, CPT1A, NIM1K, SLC9C2, FAM47E, GSG1L2, PCDHB7, FBXL22, MANSC4, AEBP1, PCYT1B, LIPI, CNR1, APOC3, KRT23, HIGD1B, PRCD, KCNJ4, SYNDIG1L, POPDC2, LGSN, SPINK5, GPR34, TMEM145, PALM3, RAD21L1, GKN2, RAB17, RAB40AL, P2RY4, CDKL2, SLC26A8, CBY3, CABCOCO1, SPMAP2L, PSAPL1, LRRC17, ANKRD2, SIT1
